Paper: PMC3261713
Source: Rummagene, which extracts columns of genes from supplementary tables. Genes are given as human symbols even where the study used another organism, and not in the table's order.

Column: msb201182-s2.xls-AQUA_peptides-protein
Caption: Supplementary Table S1
Genes (59): AP2A1, AURKA, BUB3, CBX5, CDC20, CDC27, CDK2, CDK6, CDK7, CENPB, CHUK, CSK, DCTN1, DCTN2, DCTN3, EPHA2, FER, FLNB, GSK3B, H2AC25, HSPB8, KIF2A, KIF2B, KIF2C, KIFC1, KNTC1, LBR, LDHA, LMNA, LMNB1, LMNB2, MAD2L1, MYL6, MYO1C, NDC80, NEK9, NRBP1, NUP62, NUP98, OSR1, PAK2, PAK4, PLK1, PRKDC, PTK2, RBP2, ROCK1, ROCK2, SCYL1, SCYL2, SEH1L, SKA1, SLK, SPTAN1, STK26, STK38, SUMO2, WEE1, ZW10
